Paper: PMC11107811
Gene lists read by software from the paper's tables and supplementary files (Rummagene). Names were converted to human gene symbols, whatever the organism studied; row order is not kept.

Column: cb4c00025_si_002.xlsx-Table_S2_BDHI-151-yne-Unnamed_2
Genes (334): AARS1, ACLY, ACTA2, ACTB, ACTR1A, ADH5, AFG2A, AIMP2, ALDOA, ALKBH5, AMMECR1L, ANAPC5, ATP2A2, ATXN10, BOP1, BRD7, BTF3, CACYBP, CAD, CAND1, CAND2, CAPZB, CARMIL2, CARS1, CBX3, CCDC97, CCT2, CCT3, CCT4, CCT5, CCT7, CCT8, CDC23, CDK11A, CEP290, CFL1, CHD4, CHLSN, CHMP5, CHORDC1, CLIC1, CLTC, COLGALT1, COMT, CORO1C, CRYL1, CSE1L, CSK, CUL4B, CXXC1, DCP1B, DCXR, DDI2, DDX17, DDX39A, DDX3X, DDX51, DDX52, DFFB, DGKA, DHX37, DHX9, DIAPH1, DIS3, DLGAP5, DNAJC2, DNAJC7, DNM1L, DNMT1, DOCK2, DPYSL2, DUT, DYNC1H1, DYNLL2, EDC4, EEF1A1, EEF1G, EEF2, EIF2D, EIF4G1, ELMO1, EPRS1, ERI1, ESD, FANCI, FARSB, FASN, FBXO38, FLNA, FOXK1, FTO, G6PD, GAMT, GAPDH, GART, GCN1, GFUS, GINS3, GLRX3, GMPPA, GMPS, GRB2, GRK3, GSK3B, GTF3C1, GTPBP4, HCFC1, HGH1, HJURP, HMGCL, HNRNPH1, HNRNPK, HNRNPL, HNRNPM, HNRNPR, HNRNPU, HNRNPUL2, HSD17B10, HSP90AB1, HSPD1, HSPH1, HTATSF1, IARS1, IDH3A, IMPDH2, IPO4, IPO5, IPO7, IQGAP1, KARS1, KDM1A, KDM2A, KIFC1, KNL1, LANCL2, LAP3, LCP1, LDHB, LIG1, LIMD1, LLGL1, LRPPRC, MADD, MAP1A, MAT2A, MAT2B, MCM3, MCM4, MCM6, MCMBP, MKLN1, MLH1, MMS19, MORC3, MRPL18, MSTO1, MTA2, MTHFD1L, MTMR7, MYH9, MYL6, MYO1G, NAA15, NCAPD2, NCAPD3, NCAPH, NELFB, NIFK, NIPSNAP2, NOP56, NOP58, NPM3, NSF, NSUN2, NTMT1, NUBP2, NUCLEOLIN, NUDCD1, NUMA1, NUP93, OXCT1, OXSR1, PA2G4, PASK, PCBP1, PCBP3, PES1, PEX19, PFKL, PFKP, PGD, PGLS, PHGDH, PKM, PMS1, PNPLA7, POLD1, POLD3, POLR2A, PPME1, PPP1CA, PPP2CB, PRDX6, PREP, PRKAR1A, PRKDC, PRMT1, PRPF38A, PRPF40B, PRPF6, PSMA6, PSMC1, PSMC2, PSMC4, PSMC5, PSMC6, PSMD12, PTBP3, PTGES3, RAC2, RAC3, RACK1, RANGAP1, RB1, RBM14, RCC2, RCSD1, RFC1, RFC2, RFC5, RHOC, RHOG, RIOX2, RNASEH1, RNASEH2A, RNF213, RNH1, RPAP1, RPL10, RPL10A, RPL11, RPL12, RPL14, RPL18, RPL23, RPL27A, RPL3, RPL30, RPL32, RPL34, RPL36, RPL36AL, RPL4, RPL9, RPLP0, RPS11, RPS12, RPS16, RPS17, RPS2, RPS21, RPS27A, RPS28, RPS3, RPS3A, RPS4X, RPS5, RPS8, RUVBL2, SAFB2, SART1, SART3, SEPTIN10, SEPTIN6, SETD1A, SF3A1, SF3B1, SGTA, SH2D1A, SHMT1, SHMT2, SLK, SMARCAD1, SMC2, SNRNP200, SNX6, SON, SPOUT1, SRPK2, SRRM2, STUB1, SUCLA2, SUGP2, SUZ12, SYMPK, TACC3, TCP1, TIGAR, TIPRL, TK1, TKT, TMPO, TPI1, TRAPPC1, TRIP13, TRMT2A, TRMT61A, TSLIG3B, TUBA1B, TUBA1C, TUBA8, TUBB, TUBB4B, TUFM, UBA1, UBE3A, UBR4, UIMC1, USP14, USP22, VCP, VIM, VPS51, WDR1, WRNIP1, XYLB, YARS1, YTHDF2, YWHAQ, ZAP70, ZC3H7B, ZMYM2, ZMYM3, ZMYM6

Column: cb4c00025_si_002.xlsx-Table_S3_Intra-crosslinking-Unnamed_1
Genes (10): ALDH5A1, ALDH9A1, ARHGEF1, ATXN10, GNL3, MCM6, PKM, PTBP1, RPS8, TUBB4A
